Paper: PMC10709620
Gene lists read by software from the paper's tables and supplementary files (Rummagene). Names were converted to human gene symbols, whatever the organism studied; row order is not kept.

Column: 41598_2023_Article_49064.nxml--Associated_gene
Caption: Of the 626,5**1**  Characteristics of the 23 forensic aDMPs in bloodSSRP1DDOVGFKLF14SCGNFHL2ZYG11ANKIRAS2No geneTRIM59LDB2EDARADDDNAH9CCDC102BF5ELOVL2CNTNAP2NHLRC1ARHGAP22RPA2
Genes (19): ARHGAP22, CCDC102B, CNTNAP2, DDO, DNAH9, EDARADD, ELOVL2, F5, FHL2, KLF14, LDB2, NHLRC1, NKIRAS2, RPA2, SCGN, SSRP1, TRIM59, VGF, ZYG11A
